Source: Rummagene, which extracts columns of genes from supplementary tables. Genes are given as human symbols even where the study used another organism, and not in the table's order.

Genes (125): ABCG2 ADH1B ADORA2A ADRB1 ADRB2 AHR AKR1B1 AKR1C3 AKT1 ALOX12 ALOX5 AOC3 APP BAX BCL2 BCL2L1 CALCRL CASP1 CASP3 CASP8 CAT CCL2 CCL5 CCND2 CDK6 CDKN1A CHRM2 CRP CSF2 CTSD CXCL10 CXCL2 CXCL8 CYCS CYP1A2 EGF EGFR ESR1 FASLG FASN FCER2 FGF2 FKBP5 FN1 G6PD GLB1 GSK3B GSTM1 GSTP1 HIF1A HK2 HMOX1 HRH1 HSD11B2 HSP90AA1 HSPA5 HSPB1 HTR2A HTR2C ICAM1 IFNG IGF2 IGFBP3 IL10 IL1A IL1B IL2 IL4 IL6 INPPL1 INS INSR ITGB2 KCNMA1 LBP LTA4H MAOA MAPK1 MAPK8 MDM2 MMP1 MMP10 MMP2 MMP3 MMP9 MPO NCF1 NFKBIA NOS2 NOS3 NQO1 NR1I2 NR1I3 NR3C1 NTSR1 ODC1 OPRM1 PARP1 PCNA PLAT PON1 PPARA PPARD PPARG PRKCB PSMD3 PTEN PTGS2 PTPN1 RELA RUNX2 SELE SERPINE1 SLC22A5 SLC2A4 SLC6A3 SOD1 SPP1 STAT1 STAT3 TGFB1 TNF TP53 VCAM1 VEGFA
Column: Table2.DOCX-0-Gene-Name
Caption: Click here for additional data file

Paper: PMC8217833
